Paper: PMC4112104
Source: Rummagene, which extracts columns of genes from supplementary tables. Genes are given as human symbols even where the study used another organism, and not in the table's order.

Column: v1.xml-Table_2-Gene
Genes (5): PIK3CG, SLC17A1, SLC17A4, CCDC71L, SLC17A3
